Paper: PMC4058358
Gene lists read by software from the paper's tables and supplementary files (Rummagene). Names were converted to human gene symbols, whatever the organism studied; row order is not kept.

Column: v1.xml-Table_1-Phospho-CyTOF
Genes (21): CD14, KLRD1, TNFRSF9, NCAM1, CCR7, TNFSF9, FCGR3B, CD38, IL7R, CD4, CD27, B3GAT1, LAMP1, CD69, CD19, CD8A, TNF, CD33, IL2, IL17A, CSF2
